Source: Rummagene, which extracts columns of genes from supplementary tables. Genes are given as human symbols even where the study used another organism, and not in the table's order.

Genes (13): ADD1, API5, ARCN1, CANX, CAPRIN1, CCT6A, GSPT1, HSP90AB1, PKM, PUF60, XRCC5, YTHDC1, YWHAZ
Column: gb-2014-15-1-r13-S5.xlsx-Sheet1-UniProt_Gene_ID
Caption: prevents the potential stabilizing action of RBPs on specific transcripts (Additional file 2: Figure S**5**)  Additional file 5: Table S3Nodal anti-expressed interacting (IA) RBPs  Click here for file

Paper: PMC4054784
